Paper: PMC11310865
Source: Rummagene, which extracts columns of genes from supplementary tables. Genes are given as human symbols even where the study used another organism, and not in the table's order.

Column: jcav15p5118s1.pdf-5-Unnamed_2
Genes (319): GCAT, ATP6V1G1, TAPBP, ARPC2, DNM1L, GET3, PCDH7, GAK, SF3B1, STRN, COXFA4, CALU, PSMD12, ABCB7, EIF4E2, POLRMT, RNMT, EIF3F, BCAT2, PRPF3, ARPC5, ADAM10, AP1G1, MYO1C, ZNF207, ECI2, PDE8A, XRCC3, SRSF10, PSMD11, ARPC1B, SH3BGRL, DPM1, SMCHD1, P4HA2, UGDH, XPO1, RER1, RAD51C, BIN1, DDX3X, COPE, CTDSPL, CS, PSMA7, ZW10, DCLK1, NDUFS3, SORBS3, TIMM8A, LGALS8, XPOT, MAGEC1, BANF1, NFIB, TGOLN2, ESYT2, NBAS, ARHGAP32, DYNC1LI2, EPB41L2, HMGB3, NDUFS2, EIF5B, ANKRD28, PSIP1, PSMD9, NUDT21, PRC1, IDH3B, CHEK1, HAT1, PRPF40A, ZNF878, NUAK1, NDUFS6, TXNL1, GTPBP1, DHX15, GOLIM4, RBM47, IFIT3, PIK3C2A, NUP155, HSPA12A, SNRNP200, MAGEB2, PRPF4, CHD1, PPIH, CYB5B, NRDC, PLIN3, CDC45, RIPK2, CIT, HAX1, KPNA4, OFD1, CSDE1, AGPS, SGTA, PPFIA3, VWA8, PRORP, KIF1C, PDXK, PAPSS1, ZSWIM8, ZNRD2, PEX14, VPS26A, CUTA, HGS, SPTLC2, HNRNPR, AP3D1, SNX2, MYO1B, CTAG2, TIMM44, DNAJC13, DNAJA2, ENSA, GAPDHS, LAT, SYNCRIP, HACL2, SLC16A3, PLXNB2, RTCA, EEF1E1, BACH1, GTPBP6, ZPR1, PLD2, PDHX, GFRA3, RIOK3, ARPC3, SOX15, ORC5, C11orf98, ORC4, TIPRL, CNOT1, NHERF1, TBX3, USO1, AP3B1, PPP1R12A, PFDN6, LGALS9, PSMD3, SDCBP, NARS1, PLSCR1, PHGDH, SPAG9, KDM1A, CTNND1, PDCD5, PRAF2, GIGYF1, TAX1BP3, MPDU1, SERPINB7, PPP1R12B, ERLIN1, TUBAL3, EIF3H, TTI1, BTAF1, AURKA, OBSL1, IPO5, POLR3A, DVL2, KIF2A, PSMD14, CASC3, PRMT3, PRKRA, ACACB, DNAJB6, YKT6, U2SURP, PDCD6, SHTN1, EXOC3, DPYSL4, SYNJ2, POLR1C, EDF1, TBCA, CNOT3, UBA6, GNPAT, NIPSNAP2, PQBP1, CAPN5, MAP2K7, TPP1, EXOC5, RNF40, KPNA3, KRT86, ACSL4, WDR1, EDIL3, ACTN4, BCKDK, MGST3, SPTBN2, APBB1, CPNE3, CLASP2, GGCT, FYB1, PPP6C, SEC16A, PLOD2, ZNF185, ACOT7, HNRNPDL, FANCA, FLRT2, ABCC4, PLEKHG3, PDLIM1, MYCBP2, ABLIM1, DFFA, TCERG1, SEMA7A, SNAP23, CTSV, CCDC22, ERAL1, LYPLA1, RBFOX2, ASDURF, CLIC1, ALOX12B, DKC1, MRPS12, GIPC1, DDX3Y, ZEB2, DIAPH1, OGA, STXBP3, WASL, SEC22B, CASK, PRMT5, NPC1, GOSR2, TXNDC9, CDIPT, DDX39A, SCAMP2, TOR1A, SNX3, AIP, RPS6KA4, SMARCA5, MACROH2A1, HIP1, SCGB2A1, TGFB1I1, LAD1, SPTLC1, ZNF217, GMDS, AKR1B10, FIBP, IGF2BP3, MRPL33, MAFG, METTL15, SCAMP3, TRAF5, OPA1, NOP56, PMPCB, PTCD1, PFAS, FLNB, ZNF609, ACOT8, VPS4B, CLDN11, MAN1A2, IFRD1, HIP1R, AKR7A2, ANKRD17, A2ML1, TPD52L2, CLUH, KPNA6, SART1, LRCH4, DHX16, BUB3, SUPT5H, PPM1G, SYNM, PLOD3, SRGAP2, RANBP6, PPL, NACA, CHUK, EIF3D, IPO8, PRPSAP2, AKR1B15

Column: jcav15p5118s1.pdf-6-RP2
Genes (319): WIZ, TK1, SNRPA1, ENO1, RB1, CTSB, RRAS, EGFR, TPM1, ITGA5, SOD2, SCAF4, H1-0, TOX4, GUSB, ANXA1, TOMM70, PRPF6, PDGFRB, PTMA, LMNA, TYMS, AHSA1, IPO7, TUBB4A, HSP90AB1, RPN2, FN1, ERLIN2, KRT6A, ICAM1, HFE, CSTA, GLRX3, ANXA5, HERC2, KRT8, GNAO1, AHSG, PLAT, MAP4K4, RSL1D1, PNP, AP2A2, RPLP1, TFAP2A, SRP19, DBI, FRYL, IFIT1, EIF4E, ATP1B1, AP1G2, EIF3J, KRT75, MYL1, GNAI2, ALPP, YES1, SEC31A, HSPB1, IPO13, DYSF, ISG15, RPS17, SNRPA, LTN1, TPM3, AK1, MMP1, TF, SRP72, TUBB, LGALS1, GSR, PAK4, ASS1, CD55, PAK3, JUN, EPHX1, IFIT2, COL5A2, RPLP2, NPM1, PCCB, CTSG, PIGR, ASNS, CAPNS1, ANXA2, SNX4, PRSS23, HLA-B, HRAS, B3GAT3, ITGAV, ACSL3, SVIL, ALB, IDH1, LTA4H, CLPTM1, RHOC, HMGN2, DDAH1, PAPSS2, POLR1D, SOD1, MICAL2, SLC4A2, CDK1, SSB, SNCG, ATP5MG, PFN1, PCNT, DLAT, SPARC, GSN, LYN, CYC1, SEC24A, KRT14, VTN, ATP5PD, HLA-A, SGPL1, WFS1, FYN, RTN3, RPN1, POLR3D, PRNP, PCCA, ASMTL, CKM, OAT, VIL1, PRSS1, YEATS4, SCO1, GLUD1, HNRNPA1, RIGI, APOD, HMOX1, KRT18, SP1, KRT7, HLA-C, FTL, RPLP0, LPL, GOT2, FARS2, HEXIM1, TFRC, TRIO, GSTP1, TP53, ATP1A1, TXN, LDHB, TXNDC12, C3, COL1A1, LDHA, MPO, HMGN1, SEC24B, EIF3G, HAUS5, FDX1, VAPB, MTA2, SLC3A2, UFL1, KRT34, FLOT1, CCNB2, ALDH2, TTC4, UBR5, S100A9, CYB5R3, CNP, CTSD, LETM1, UBE4B, FADS2, S100A6, HEXB, POLB, PALM, NDUFB10, NDUFA7, GFPT2, CAT, SBF1, SCGB1D1, HMBS, LAMB1, SNRNP70, KRT16, DLD, FMNL1, GAPDH, PLPBP, ALDOC, SLC25A5, ATP5F1B, BAG3, JCHAIN, SEMG1, ARAF, ALDH1L1, LTF, THBS1, KIF4A, PDHA1, DDAH2, CLTB, ETHE1, HSP90AA1, PGLS, MPZL1, KRT33A, VIM, NR3C1, KRT19, FTH1, CCDC175, ANXA4, BAG2, CISD3, KRT36, PTBP3, KRAS, MB, APOB, ITGB1, UCHL1, CST4, TOMM40, AP2A1, TRPA1, CSTB, EPRS1, AGR2, PSMD10, TPM2, CAPN1, RO60, PYGL, GNAI3, STAU1, ELP1, ALDH1A1, ACTL6A, MME, ARG1, RAP2A, CLTA, HMGB1, MT-CO2, LCK, GBA1, ANXA6, SRPRA, ENO2, GATB, MYO1D, PSAP, EIF2S1, MLYCD, NFIC, KRT1, ACAA1, KIF20A, P4HB, ZMPSTE24, PFKM, A2M, S100A8, MTCL2, APRT, CRTAP, HPRT1, MELTF, FH, TNNC2, RPSA, KRT6B, SLC25A12, ALDOA, UROD, GPI, ATP6AP2, SMC2, RAF1, CLPX, AIFM1, GNA14, ATG7, GLS, SLPI, CD14, STAMBP, SNAP29, CDC123, MOCS3, OXSR1, THY1, CAVIN2, HNRNPC, STK10, CCNK, PARP1

Column: jcav15p5118s1.pdf-7-COX5B
Genes (329): ANPEP, COL5A1, ATP2B1, RPL17, PLS3, PSMB5, G6PD, AMPD1, ANXA3, NELFE, CBR1, CEACAM1, VDAC1, PFKL, HMGB2, PTPN1, APEX1, RALA, DARS1, GNS, JUP, ATP6V1B2, NQO1, YBX3, PSMB6, RAB6A, PSMA3, U2AF2, IMPDH1, GYS1, PRKCSH, H1-2, CFL1, UBA1, TPT1, TNNI1, TKT, AK4, CAD, ETFA, GNA11, POLD1, ABCD3, PDHB, PRF1, PRDX5, KRT3, BTF3, P4HA1, PPIB, CKMT2, FOLR1, BCKDHB, LMNB1, CALR, FKBP2, COMT, PPP2R1B, IMPA1, XRCC6, OSBP, PDIA3, TFE3, EIF2AK2, CD44, SERPINB3, AHCY, FLG, TEAD1, ENO3, RPL10, HSP90B1, UQCRC2, RPS12, PTPRG, EPB41, PKM, COX4I1, PRDX6, FECH, XRCC5, LAMC1, NT5E, FDPS, GAP43, PI3, POR, KRT13, CTPS1, HNRNPA2B1, STOM, PDIA4, HK1, MYL6B, TGM1, TRIM27, SDHB, KRT5, GRN, PSMA5, ECHS1, RBMS1, MGST1, PRKACA, HMOX2, PSMC3, PAICS, BLVRB, PRKAR2A, PCMT1, HSPD1, WARS1, RPL13, UBTF, CDH2, MAP4, EPCAM, NME2, ALAD, ENG, GOT1, FAH, GLB1, CEBPB, LIG1, FGFR4, ATP5F1A, PRKAR1A, RPS2, NDUFV2, EPHA2, FDXR, PVR, CDK2, LCP1, GNAZ, KRT4, PEPD, DBT, IGF2R, OAS2, CD9, PSMA2, DDT, DSP, PPIF, MYH6, ATP2A2, ACADM, CDK4, CAPN2, FLNA, CAST, DDX6, EEF1G, HNRNPL, HSPA6, TOP2A, EEF1B2, GTF2F2, RASA1, RPA2, NME1, EPHB2, XRCC1, LAMP2, CCNB1, HSPA5, EIF4B, ERCC2, DES, AKR1A1, RBL1, RCC1, PEBP1, ITGB4, PRTN3, RAB5A, CMPK1, TGM2, ATP5PB, BCKDHA, CSRP1, MTHFD2, DNAJB1, SCP2, SLC25A4, NF1, SRM, VARS1, JAK1, RPS3, ZBTB25, PPP2R1A, PRKCA, CST5, RPL12, PGAM2, ANXA7, MSN, DGKA, STMN1, POLR2A, PSMA4, RNH1, PABPC1, SLC2A3, MYH1, CREB1, CD59, CDH1, IMPDH2, CKMT1B, ACADL, YWHAQ, RPS4Y1, MPG, CTSA, DNMT1, POLR2E, TCEA1, ACO1, KRT10, MSH3, PIP, PCNA, CD36, PSMB8, VCL, ACTN1, MTHFD1, UMPS, CD58, SLC9A1, PRPS2, CTNNA2, NDUFS1, LORICRIN, EEF2, LAP3, ADH5, PGAM1, GSPT1, TPR, SYT1, H1-5, ACADS, IDE, ITPRID2, TNNT1, TUBG1, SFPQ, CRABP2, HARS1, MARK3, EEF1D, HPGD, MIF, APEH, AKR1B1, TCP1, GPD1, CPT2, PTBP1, RPL7, UBL4A, RALB, SYN1, MX2, ACP1, TPP2, MYL9, FBL, DDX5, RRM1, ALDH4A1, RPA1, PSMB4, ERP29, MCM3, TARS1, PC, CHN1, NMT1, HSPA8, PRKACB, ITGA2, GM2A, PRDX3, SRC, LOX, DPEP1, RPL35A, MAPK1, IVD, PSMA1, KRT15, ITGA6, F5, RAC2, SLC2A1, ITGA3, DTYMK, MARCKS, GART, AZGP1, NFKB1, GLUL, LYL1, SPRR1B, MX1, ARF4, ESD, PSMB1, HMGA1, EIF2S2, EZR, ACAT1, PLCG1, ATF7, MAPK3, PYGB, CANX, MYH7, JUND, LGALS3, NUCLEOLIN, S100A4, LAMP1

Column: jcav15p5118s1.pdf-8-ADSS2
Genes (332): PAPOLA, MAT2A, CASP14, IQGAP1, MYH9, L1CAM, SMARCA4, DUT, NDUFV1, ADD1, BCAP31, QARS1, SRP14, MAGEA9B, RPL21, CARS1, MAP2K2, SSR4, CSNK1A1, RBM25, CETN2, NT5C2, AXL, BAG6, ABCD1, RPS10, HSPA9, FUS, EIF4A3, EIF2S3, CCT5, S100A7, LMAN1, PYCR1, CPT1A, HSD17B4, DNAJA1, HK2, RAP1GDS1, YWHAB, MRPL12, PGM1, IDH3A, GCLC, RRM2, PPT1, PSMC2, MKI67, STAT1, HNRNPF, SPR, CD70, RPA3, PSMC4, DLST, GNPDA1, RFC1, RAB9A, KRT2, ETFB, PGD, STAT2, LIG3, FXR1, ARFIP1, PRKCI, RPL34, PNPLA4, NCAPD3, HAL, FXR2, AKR1C3, PRCP, PHKA1, ARHGDIA, HADHA, ZFP36L2, DNM2, RANBP1, CCT3, DEK, POLR2B, GRK6, YAP1, ALDH1A3, FEN1, KIF5B, RAB7A, THOP1, IRAK1, RECQL, PSMD8, MYH10, ETV3, KRT6C, RPS27, MECP2, ACADVL, PTDSS1, MLH1, RBMX, RFC5, STAT3, PAFAH1B1, ECE1, GALK1, CCT4, CCT8, EIF1AX, PI4KA, NUP153, ACTR1B, BRCA2, MCM4, GNG10, PLCD1, SGSH, ALDH1B1, ACAA2, PPM1F, KPNA2, RPL27A, MDH2, MDH1, PREP, EPS15, COL18A1, ATP5F1C, MSH6, GPD2, RDX, IDH2, DNASE1L1, ADSL, RFC3, HINT1, METAP2, SRP9, RPS6KA3, HNRNPA3, HSPA13, FASN, AHR, COPB2, DAP3, SARS1, GDI2, PRKAR2B, HNRNPH1, CAPZB, KNTC1, NUDT1, RPL14, RANBP2, KRT9, DDOST, POLD2, CDKN2A, ACLY, IRS1, GLRX, MCAM, ABCC1, SDHA, RAB13, MRE11, ANP32A, NSF, SFN, TSC2, CSK, CDK9, CPOX, TTK, KIF11, ALDH3A1, PRIM2, GTF2F1, ST13, KRT20, STIP1, SEPHS1, ALDH5A1, RGS19, ATIC, HIBADH, GDI1, NOP2, ME1, SERPINH1, NR0B1, LGALS7B, SERPINB4, HLCS, FDFT1, HNRNPM, ALDH9A1, SERPINB6, ACADSB, LONP1, NASP, GSTM5, NES, STAT5A, MTREX, GNAQ, PRSS3, ADGRE5, AKR1C2, IDH3G, SHMT2, CAP2, PRIM1, HSD17B2, GMPS, ANXA11, MAP2K6, PITPNB, RPS5, LRBA, RPL4, GNL1, UQCRC1, GNG4, KPNA1, AGL, CAPZA2, YLPM1, CTNNB1, PHB1, MARCKSL1, NKX2-1, HDGF, RFC2, RFC4, MTOR, RPIA, CUX1, ALDH7A1, SERPINB8, CPS1, RANGAP1, MRPL19, STT3A, TALDO1, GSS, PBX2, SYK, GCLM, NEDD4, RPL29, MAP2K3, CCT6A, EIF2B2, ALDH3A2, IARS1, PPP5C, RPL28, HSPA4, HELZ, PRRC2A, SOAT1, CTH, GBP1, MCM2, CBS, ATP5PO, EMD, ACSL1, CTNNA1, RPS9, TMPO, PCYT1A, S100A11, MATR3, STAT6, MCM7, NAMPT, RPL35, ARCN1, VASP, RPL3, SSR1, HNRNPH3, AGFG1, MCM5, HPCAL1, RPL5, HMGA2, BSG, NUP214, NAA10, TMED10, ECI1, LRPPRC, CDA, PSMB2, CEACAM6, GSK3B, PRDX2, RAB5C, HCFC1, LIG4, USP8, NDUFA8, GARS1, PSMD7, CAPG, USP5, TAGLN2, ACTN2, CAPZA1, TUFM, LCN1, MSH2, BCAM, PSMB3, MAP1B, BLVRA, ATP6V1A, SERPINB1, POLR2H, DGKE, RPS19, VDAC2, AARS1, CRKL, PFN2, PXN, RPL13A, PLK1, RPL22

Column: jcav15p5118s1.pdf-9-METAP1
Genes (329): FOXK1, SPTBN1, ACTR3, CCT2, OTUD4, COG7, CYCS, SEMG2, PPP2CA, AP2B1, YWHAE, PAX8, RPS23, EIF4A1, RPL24, KIF23, BCAR1, ETF1, RAB15, FOXK2, SP3, SRSF11, LACTB, EPPK1, PPP2R2A, ATP5MF, TNFAIP2, GNB2, RAB8A, TPI1, MYL6, RPL18A, PSME3, MAP1A, RPL30, SORD, PLOD1, YWHAH, RPL6, DCD, TFAP4, NCS1, CD81, KRT85, TPD52, MPP1, GLO1, RHOG, MRPS34, GALC, DYNLL1, TAGLN, PTTG1IP, ADK, RPL37A, RARS1, EXOSC10, IST1, DRG2, GSTO1, TAP2, EIF4G2, NUCB1, TFAM, TMEM33, ARF6, ERH, GFPT1, SEC11A, BASP1, EIF5, GBE1, RAP2B, UBE2D3, NAPA, RPL18, TUBB4B, EEF1A1, HDAC4, PSMD4, ACTA1, AP1S1, YWHAG, DSG1, PPAT, VCP, ATP2B2, AKAP12, SUMO2, SSBP1, FKBP1A, SARNP, GTF2I, UBE2N, NTHL1, MRPS11, COPB1, CNBP, ALDH6A1, PFKP, RPL32, ARF5, PSMC5, PURA, TNNC1, ALDH18A1, S100A10, RPL8, RAP1B, PCBD1, FABP5, ARPC4, MAZ, SNRPD2, KRT17, MYBPC1, RPL23, DR1, PPP1CA, RACK1, BDH1, IGBP1, RPS15A, RPS16, RAE1, EFNB1, VBP1, RPS21, ATP1B3, PRPS1, FPGS, EEF1A2, SLC7A5, H2BC12L, ATP6V0D1, MVK, OXCT1, CAV1, SET, RAB14, SEC24C, RELA, CACNA2D1, H4C16, EIF3B, USP14, B2M, PRKDC, RBPJ, ABCE1, MRPS22, IFITM3, RPL23A, RPS28, YBX1, FKBP4, NPEPPS, RPL19, RPS6, RHOB, RHOA, CTAG1B, XPC, UBE3A, KRT76, CDK6, EIF5A, DYNLT1, ACTR1A, VSNL1, RAB2A, GNG2, SRSF2, RPS18, EIF3E, MARS1, PRKCD, YWHAZ, CDK17, PSME1, UBE2I, MTPN, PSMA6, RPL26, HADHB, UBE2H, PRDX1, HSPE1, RPL36A, U2AF1, CXADR, ACTG2, BCAT1, SEC61B, TMSB4X, NUP107, PSMC1, RBM3, POLG, TPM4, FKBP3, HMGN5, RPS15, PITPNA, TMBIM6, EIF4G1, HNRNPH2, HDLBP, LMNB2, TUBA4A, MANF, SEC61A1, DHODH, RPS14, GSDMD, UFM1, UBE2L3, RPS29, PRAME, ATP5ME, PLP2, DST, RASSF7, PLCB3, RPS13, RPL10A, SLC25A11, KRT83, TAP1, COPA, SNU13, MAP2K1, SNRPE, COPS2, SLC12A2, CTSC, SLC16A1, GEMIN4, RPS26, RPS11, LRP2, DENND2B, HNRNPU, SRSF3, PRKAG1, SP2, RAC1, MFAP1, YARS1, KGD4, CENPE, SNRPD1, PPIA, EIF6, RPS25, TOP2B, CLTC, RAB5B, PPP1CB, DCAF7, RPL38, RPS8, BLM, RPL11, DAD1, CSNK1G2, CSE1L, RPS20, SUB1, PSMC6, ADAR, RAB1A, RPL15, RPS3A, SUCLG1, RPL7A, RUNX1, DNM1, UBXN1, EWSR1, GNAI1, NDUFA6, MRPS9, TIAL1, TMSB10, COPZ1, DSTN, ARHGAP4, RPS24, AK2, SLC25A3, PLAUR, RAP1A, ACTR2, SKP1, SNRPD3, RPS27A, AMPD2, NAP1L1, RPS7, CDC42, TRA2B, HNRNPK, H3-3B, HSPA2, GNB1, LCN2, RRAS2, CDC42EP1, RAN, GNG5, SRP54, SEC13, PAFAH1B2, HBA2, UBA52, RPL31, LYZ, RPS4X, RAD23B, PTPN11, HBB, OGDH, RPL27, FAU, FMR1, CALD1, CAP1, RAB10

Column: jcav15p5118s1.pdf-10-C1QBP
Genes (335): XRCC4, TOP3A, RUNX3, TERF2, SRSF6, TUBB2A, ZFP36L1, RCN2, LBR, PEA15, INA, ELF2, RUNX2, DSG2, PPP1R7, SEPTIN7, DDB1, NPRL3, PTPA, RBBP7, GNA13, CBFB, SPCS2, NSDHL, ACOX1, LRP1, PLCB4, ASIC2, FLII, SF3A1, ASPH, FLOT2, HNRNPD, DPYSL3, DPYSL2, SF3A3, MVP, ARHGAP1, SELENBP1, SPTAN1, MAPRE1, TPBG, SCRN1, SLC39A14, PPA1, TOMM34, TARBP1, KPNB1, ILK, EFTUD2, TRIP12, TARDBP, PEX6, SLC1A5, DYNC1H1, PRPSAP1, MEF2D, G3BP1, SNX1, GAPVD1, LASP1, TFDP1, DCTN1, PLEC, TBCE, FASTKD3, SKIC2, SMARCB1, PAK1, SYPL1, SPIRE1, LRRC41, CAPRIN1, NUP160, IK, SF3A2, FHL2, PDIA6, PPP2R5A, CUL4A, RHEB, EIF3I, CDSN, TTLL12, MCM6, DLG1, ACTN3, NCAPH, DSC3, PTGES3, TRIP6, STRN3, NOLC1, PTPN13, PRKAA1, TRAP1, TCOF1, DHCR24, CTTN, EIF3A, NFIA, TGM3, RAB31, SF3B2, MYO1E, PSMD6, COASY, MAPRE2, RCN1, FLNC, CBX3, RPS6KA1, LAMB3, NCBP1, SF3B3, SMAD2, PRDX4, MELK, BST2, NONO, MLEC, USP10, TEAD4, PICALM, AIMP1, RBBP4, POLE, CHAF1B, SCRIB, PCM1, QPRT, PKN2, TRIM26, GOLGA2, NNT, CDC37, PSMD2, NSUN2, SNTB2, HLTF, RIPK1, CKAP5, RAB3GAP1, TRIM25, PPP2R5D, EIF2B5, DCTN2, TWF1, FKBP8, NFIX, HSPA14, CGNL1, RIN1, GANAB, STX3, CUL4B, WRN, EFR3A, MED1, KRT32, TRIM32, VEZF1, ECH1, EXOSC7, PLD1, CDC20, NEXN, ELOB, CUL1, AP1B1, BST1, SNTB1, ZYX, MYO9B, PDK1, DYRK1A, ADRM1, GPS1, ARHGEF5, SNW1, UBE4A, UBAP2L, ITPR3, ATP6AP1, TRIP13, EBI3, ACACA, POLD3, DLGAP5, KHDRBS1, BYSL, TRIM28, PON2, ILF2, HNRNPA0, RAB35, STX4, CASP8, PUM1, TNK1, UAP1, AIMP2, SEC23B, COTL1, CHD4, BAX, STXBP2, WASHC5, CCDC6, ELOC, SMC1A, GOLGA4, PPP2R5C, CALCOCO2, MTA1, PTPRJ, IFFO1, PAK2, DDX39B, TFCP2, ITPR2, LLGL1, PAFAH1B3, E2F4, UBE3C, STK4, PRR4, BNIP2, MCL1, PDAP1, MAP7, MSLN, SART3, TRIM14, HDAC1, TCIRG1, ITPK1, POLA2, NAA25, TRIP11, BLMH, SSRP1, ENDOG, DHX8, PMPCA, FRG1, SRSF1, LMAN2, NCAPD2, STIM1, PTPN14, UBE2V1, SRSF9, RAPGEF1, TUBB3, IFIT5, RAB11B, PABPC4, TRA2A, PCLAF, MOGS, CRYZ, RASA3, AHNAK, CUL3, KIF22, DRAP1, STK3, EIF4H, BTN1A1, KLC1, RBMS2, CHAF1A, RFTN1, TRIP4, CNTN1, PPID, CIRBP, DSC1, CPSF1, KRT72, CYP24A1, PDK3, PCBP2, SF1, KRT31, PKN1, RRP1B, DYNC1I2, NAE1, MORF4L2, EXOSC2, CUL2, VAC14, KLF5, SLFN5, VAMP3, PKP1, CTBP1, MTAP, DHX9, MTX1, SEC23A, SEPTIN2, CAMSAP2, EEA1, ALCAM, MGAT5, KRT33B, EBP, PIN1, TGFBI, CNN3, PPFIA1, PWP1, TJP1, ELAVL1, GOLGA3, RBM39, RNPS1, CAMK2D, PSMD5, PTGR1, LGALS3BP, RSU1, KARS1, EIF2B1, CLINT1, SQSTM1, PPP3CA, CKAP4, PCBP1, SRSF5, PSME4, ILF3

Column: jcav15p5118s1.pdf-11-FXN
Genes (328): COPS6, FIP1L1, NDUFA5, NRK, ANO6, NAA40, PRPF8, RETSAT, TMEM214, MTDH, ALYREF, MAP1S, KRT71, HERC4, SCYL2, TSLIG3B, YRDC, RARS2, EEPD1, CD109, HSD17B12, RNF213, PYCR3, SMN2, KRT27, ZCCHC8, YTHDF3, TMEM41B, TBC1D10B, LRRFIP1, ECPAS, AARS2, BRAT1, DNAJB7, DTX2, BCOR, EDC4, STRIP1, H3-7, NOL9, IRF2BP2, QRICH1, AHNAK2, TTC7B, GPAT3, HYCC2, CTU2, LUZP1, ZNF318, PHF6, KPLCE, NAA35, PALM2AKAP2, VPS36, ERCC6L, QSER1, LPCAT4, PEG10, NDUFAF7, SBSN, CEP55, HNRNPUL2, UNC13D, ESRP1, NAPRT, LSR, NUP188, PDZD11, PUS10, HECTD3, P3H3, SZRD1, CORO6, CDC42BPA, CYP1B1, ALDH1L2, VARS2, CYP51A1, INTS8, PACS1, MAVS, SPECC1, ACAD10, MPRIP, CHD1L, TNS3, UGCG, SUPV3L1, IFI16, PPP6R3, NCCRP1, USP34, KIF21A, LIN54, FSCN1, FLG2, ASPRV1, OCIAD2, RHPN2, PPFIBP1, HOOK3, PLBD1, CPSF6, CMIP, TTI2, ZC3HAV1, CDC73, PLCZ1, C5orf24, DHX29, DDX46, HID1, VPS53, KTN1, IQGAP3, MIB1, PPP1R18, NFXL1, TOR1AIP1, KRT80, GIGYF2, NDUFA11, KIF7, CHERP, FHOD3, UBE3D, HAUS6, WDR74, GOLGA7, CC2D1A, APOBEC3F, FNDC3B, RHBDD2, NOP9, KRT77, PLEKHA7, PLEKHG4, CEP85, TIMM50, PHLPP2, UBR4, KRTAP11-1, LIN28B, NXN, DHX30, TSR1, APTX, CAVIN1, ATAD3B, DCXR, RPS27L, PARP14, MED25, EXOC8, CHPF, MAP7D1, TSPYL5, RICTOR, INF2, CDKAL1, RIF1, NELFCD, KRT74, NCAPG2, LARP1, AAGAB, CTU1, HP1BP3, ERC1, ELP2, NUFIP2, COQ5, FTSJ3, GLT8D1, MCAT, TST, RPL22L1, MICAL3, TXNRD1, EIF3M, ARMC6, LLGL2, ARID3B, PCK2, PDE12, WDR81, TTC27, MEAK7, CAND1, P3H1, SERPINA12, DNAAF5, TRMT10C, NPHP3, DDX42, KIAA1217, C9orf50, RRP12, MISP, KSR1, FAM91A1, THSD4, APLF, HUWE1, GNAS, SMG6, PGS1, SYDE1, RBMS3, INTS5, HSDL2, PLD3, POGLUT3, RALYL, DDX60, CARM1, RAVER1, MED27, UGP2, SRRM1, IMMT, PDS5A, AGK, NUP54, SCART1, PITRM1, MRPL14, CPLX2, FMNL3, STX12, RPUSD3, NRF1, HPS6, GATAD2A, LRRC8A, DCUN1D3, ITPRIPL2, LAMTOR1, TUT7, SPECC1L, CCAR1, CCDC88A, RBM26, ARL13B, SLC9D1, FKBP15, ECM1, DECR1, H2AC21, QNG1, THOC6, SRSF7, BZW1, ANKHD1, HRNR, SACK1H, DBN1, MARK2, HKDC1, CEP170, KPRP, MACC1, KANK2, ZC3HC1, CCDC50, DARS2, LMTK2, KYNU, NDUFA9, MON2, LRRC8E, CCDC170, MTHFD1L, CTR9, GPRIN1, VRK2, PTRH1, MRPL41, CYFIP1, ZBTB33, CREB3L2, TPGS1, FAM114A1, ATL3, FASTKD5, MIDEAS, NCBP2AS2, TWF2, SKIC3, CBLL1, ACTBL2, VRK3, PHLDB2, HEATR3, SND1, NCEH1, PARS2, RNF123, DHX57, HEATR6, SMU1, NET1, PRRC2B, ZNF362, RIPOR1, RADX, ARMC8, ZNF598, CPNE8, CLASP1, PDXDC1, PHLDB1, PCID2, EXOC3L2, INTS11, DNAJC10, PNPLA6, RP1L1, TMT1B, MEST, WWC2, UBR1, EARS2, TKFC, RETREG3, UBAP2, SPATS2, LARP4

Column: jcav15p5118s1.pdf-12-TRMT2A
Genes (330): IPO4, PSPC1, GEMIN5, CCNYL1, COG3, NCLN, VMP1, FASTKD4, MSANTD4, NUP210, GNPNAT1, PYCR2, SPPL2A, AFAP1, FUBP1, MINK1, INTS4, CNOT9, TMX3, CIP2A, DCPS, GATD1, YIPF5, ALDH16A1, FAR1, ABCF1, RYBP, NEK7, KHSRP, CHAMP1, METTL13, TNPO1, FBXL20, SNX33, SLC39A7, COQ8A, SYMPK, FAF2, HNRNPLL, OSTF1, GTSF1, CGAS, LEMD2, HDAC7, PUM2, SPART, TTC8, PSMF1, ATAD1, USP9X, PALS1, RTF1, DOCK6, TUBGCP3, CLMN, RDH11, NUP133, CUL5, ATL2, ATRIP, APPL2, PGM2, HPS3, TNS4, UBLCP1, ATP6V0A1, CAVIN3, SPICE1, DNAAF10, PDLIM5, EHBP1, XRN1, EXOC6, TTN, TMA16, ATXN2L, C11orf52, MYO18A, JMY, PAWR, PIK3C3, CPSF7, CHCHD1, TFG, FAM174A, MYDGF, TRPC4AP, H1-10, RPTOR, BRK1, AURKB, SLC44A1, PAGE5, COQ8B, THOC2, ARHGAP18, ARHGEF40, AP2M1, POF1B, DTD1, LARP4B, PSMG2, MYL11, PROX1, NHLRC2, KRTCAP2, JAGN1, ZC2HC1A, AHCYL2, RGP1, S100A16, KCTD12, NDRG1, LPP, SMPDL3B, PLCD3, DCAKD, EXOC4, MED12, KRT78, SMARCC1, NKD2, PCNP, AFG2A, ITCH, ELMO2, PELP1, TRMT61A, LPCAT1, CHMP6, ASCC1, ISOC2, EDC3, PPP1R14B, GBF1, SUCLG2, XTBD1, FKBP10, SVIP, USP7, MADD, ABI1, MCU, HDAC2, CERS2, GFM2, WDR36, ERO1A, MICAL1, SORL1, GPRC5A, CORO2A, CNDP2, PHLDA1, RFT1, TAMM41, ZG16B, REPS1, SERBP1, MUC16, VPS39, DNAJC9, NELFB, PHF21A, COLGALT1, EXOC2, RSPRY1, CCT6B, DDX1, ZBTB2, COG1, PATJ, IRGQ, VPS52, SEPTIN8, STT3B, GCDH, TXNDC5, PARD3, EMG1, CLRN3, FOXRED1, ZNF384, PDPR, CMAS, TBC1D5, LTV1, PGAM5, DDX17, SIPA1, RBM17, CEMIP, TAF15, RBPMS, GLT1D1, FUBP3, SH3KBP1, HSD17B11, DNAH3, SUMF2, SLC7A6, GCN1, NUP35, PIGK, RAB8B, STAM, CCNY, ANP32B, STEAP2, FBXO22, SCCPDH, MRPS27, THAP11, KNL1, USP47, SSH1, HSD17B8, KDM2B, PPP1R13L, INTS1, RREB1, SNRNP40, NUP93, OTUB1, UFD1, PHKB, UBA3, DDX55, THOC3, MYO3B, NKD1, SPG11, GLMN, GMPPA, CREB3L1, DDRGK1, ARFGAP1, GPD1L, BRI3BP, AFAP1L2, DNAJA3, ENAH, TESC, RCBTB1, EXPH5, VPS50, EFHD2, STON2, PRRC1, SHROOM3, HM13, CCAR2, SNX27, HSPH1, LSM14A, LMO7, SCFD1, UPF1, TMEM68, ABHD14B, SYNPO, LRCH3, NUP43, NAXE, PDCD6IP, RBM33, ANKRD35, TXNDC15, NUDT8, ISOC1, DLG3, ARHGEF1, LRRC59, FBH1, NOC3L, VPS33A, PTPMT1, GPX8, IFI44, ELP5, LRRC20, ARMC5, RDH13, PALLD, MAL2, ASCC3, PTCD3, PNPT1, GATAD2B, RBM15B, TSLIG3A, BPIFB1, TNRC6A, GLG1, NMD3, CDK5RAP3, LRRC47, EMC1, CHTF18, PAF1, COPS5, TBC1D15, HMCES, CCDC47, FERMT2, DNAH5, NEK9, ARHGEF2, GGH, PIBF1, DHX38, UBXN4, DDB2, LRRC15, RAD50, RDH10, NCSTN, NUP205, RBMXL1, SDR9C7, SCYL1, DAZAP1, ERGIC1, ABHD11, SYAP1, CISD2, MMGT1, ABCA5, AKT1S1, NDUFAF2

Column: jcav15p5118s1.pdf-13-MBOAT7
Genes (333): PPP1R10, NAA50, GSDMA, WDR77, PHB2, VPS25, GFM1, SDF4, QKI, GRPEL1, PIK3R4, FMNL2, DDX23, TRIOBP, DDX47, MCMBP, RIOK2, EHD1, ZNF395, GAN, CARS2, CSNK1G1, PLEKHA5, WRNIP1, NCAPG, CRNKL1, NOC4L, RTKN, CNOT12, NAA15, PELO, LGMN, SLIRP, FRMD6, KRT23, LRRC1, COPS8, PBDC1, HEATR1, MCCC2, AFG2B, SMARCAD1, TXNDC17, MYADM, TOLLIP, GLOD4, TUBGCP6, TMEM43, SLC12A5, MUC5B, IFT27, ERP44, PRKD2, NEDD4L, DDX50, IPO9, MLST8, SMURF1, MSTO1, RAVER2, ACBD3, SF3B5, BICC1, MYD88, TUBB6, NUSAP1, ACAD9, C17orf75, CPNE1, TGS1, ALOXE3, TMT1A, OSBPL10, ADNP, TSEN34, MYBBP1A, AARSD1, MIA2, SIN3A, ATG5, PPA2, CHMP4B, UPF3B, NTMT1, XPO4, CHLSN, VAT1, PI4K2A, NAP1L4, TCF12, RBM42, NUP58, NT5C3A, SLK, ELP3, ESYT1, TFB2M, GRWD1, TRIM4, PURB, POLR3C, SEC62, OSBPL3, ACO2, HINT2, PSMD1, NIPSNAP1, CHID1, UACA, UBE2O, KIF2C, L2HGDH, OSBPL1A, UBA5, HYCC1, LAT2, XPO6, TSG101, CYP2S1, PIP5K1A, SERPINB12, NSUN5, GLIPR2, NDC1, RMI1, SDHC, CNOT10, CDRT15, RNASE7, DNAJC2, THUMPD3, NIF3L1, MYG1, ZWILCH, API5, AIFM2, LZTS2, ARHGEF10L, WDR12, DNAJC7, KCTD14, PPP1R12C, CACYBP, LLPH, ZDHHC5, AGO3, NELFA, SACK1D, SDF2, TMEM165, EPS8L2, RSF1, LIN28A, PYM1, MCCC1, OSBPL8, NT5DC2, SLC12A9, YME1L1, TRNT1, RAB3GAP2, IL4I1, WDR76, POP1, PFDN5, CCT7, ANP32E, RBM14, NCKAP5L, NUCKS1, CPVL, CDK5RAP2, DNTTIP1, GPX7, MRPL37, CDC5L, QTRT2, LRRC40, S100A13, C1orf198, PAAF1, TARS2, PREB, UBTD1, MTR, PKP2, RBM4, MED15, FANCD2, EML4, HNRNPAB, ARID3A, XPO5, PIGS, INPP5K, SKIC8, CDK5RAP1, EPB41L4B, AGAP3, SMG9, SH3BGRL3, MRM3, SMYD3, RPAP3, CHD8, BKGD, APOL2, PAXX, GNL3, NUP88, GORASP2, HDHD2, PRMT1, SAV1, TANGO6, MOV10, TUBGCP5, JPT2, KIAA1671, KIFC1, PKP4, SPNS1, MGME1, PHAX, NIBAN1, LSM14B, ANAPC1, WDR11, CDCP1, TMX1, TMED9, STRBP, UNC45A, NAPG, WNK1, RNF41, LACRT, SRRT, SLC38A2, AP1M1, PARK7, MMS19, ALG1, TUBA1C, MRPL4, RNPEP, RBM24, CHCHD6, NTPCR, ARAP1, POFUT1, RIOX1, VPS33B, WDCP, VPS16, NOL11, CHP1, XRN2, VAMP8, PDF, MACROD1, C8orf33, FOXC2, PNKP, EHD4, PNN, RPAP1, WDR26, SNX18, DHX36, TCF25, OSBPL9, RNF126, DPY30, CNN2, PSMB7, LDAH, PRRX2, DERL1, POLDIP3, ALG2, TBCD, DOCK7, RMDN3, GTPBP2, ADPGK, MAGT1, UCK2, KIFC3, MRPL9, POLR3F, NAT10, TMEM70, COG4, MUC13, RACGAP1, CORO1B, TACO1, S100A14, VPS35, NIBAN2, SIK2, ARPC5L, ULBP2, MTFR1L, TXNIP, LENG8, SRPK1, PDCD10, VPS37B, RAB1B, DHX35, EIF2A, DPH2, ERBIN, HSD17B10, ECT2, HELZ2, HNRNPUL1, COPS4, UHRF1, GTPBP4, RUFY1, C1orf116, ACTR8, RANBP9, TUBGCP2, EBNA1BP2, MICU1, HDHD5, DCTPP1, HGH1, ATXN2

Column: jcav15p5118s1.pdf-14-ATP13A1
Genes (334): TRMT112, MAGED2, METTL1, EHD2, AK3, ANAPC2, MINPP1, GNL3L, THUMPD1, CALCOCO1, MYO5C, COMMD8, EXOSC5, DNAJB12, HSPBP1, TMEM106B, SHOC2, SUCLA2, DCP1A, CGGBP1, PANK4, INTS13, RIC8A, KLK11, ZNF148, DMBT1, TES, XPNPEP1, DDX41, CLDND1, POLG2, RALY, TMOD3, TRMT1, EIF2B4, IGF2BP1, HEATR5B, FKBP11, APMAP, EIF2AK4, HECTD1, EXOSC3, NHSL3, ABI2, ATAD3A, RAB18, SRP68, UCKL1, TECR, RCOR1, DDX20, UBA2, GRHPR, WDR6, UBP1, TNIK, RELCH, TM7SF3, UBAP1, CTPS2, PALS2, MIOS, OSTC, DNAJB11, SMC3, MAFF, TRIM33, ANAPC7, SDAD1, DDX19B, BCLAF1, NSFL1C, CPSF2, UGGT1, KRT82, DDX19A, PNO1, IL36G, MED17, MAT2B, CTSZ, NCDN, ZNF219, SH3BGRL2, EXOC1, BPIFA1, KIDINS220, SHPK, LRWD1, UBQLN1, CORO2B, BPNT2, TJP2, HERC5, PDLIM7, ERAP1, PALD1, KRT84, TIMELESS, NDUFA13, CYRIB, ZC3H7B, SSR3, CNOT2, COPS3, NEU3, HACD3, PARP4, CEP131, RRN3, SEPTIN10, CALML5, COPG2, MED23, VPS45, GMPR2, GTSE1, COMMD3, EMC7, ACOT13, POLR3B, FAM114A2, TBK1, GPRC5C, TMLHE, GNG12, SEL1L, CEMIP2, AASS, C9orf78, DPP3, ECHDC1, VPS4A, FAM8A1, DROSHA, GAR1, MTUS1, ATP5IF1, PSMD13, PARP2, DYNLRB1, TCF7L2, CDKN2AIP, CHRAC1, CHMP5, NOB1, FTSJ1, ANLN, HELLS, TXLNG, FAM120C, SUN2, BAG5, PACSIN2, POLR3E, LIMD1, PACSIN3, INTS6, MAP3K20, MUC12, ANAPC5, STUB1, ORC3, HOOK1, MBNL1, SCML2, PRPF19, BIRC6, DDX21, CPA4, CHORDC1, ARMC1, PAG1, NANS, CDC42SE1, BABAM2, SEPTIN11, LIMA1, PFDN2, THYN1, ARHGEF12, PSME2, UTP3, SMPD4, FANCI, DNAJC11, TAOK2, TMCO1, SAE1, DDX56, MRPL15, ISYNA1, LIN7C, AASDHPPT, RBM27, ATG3, MID1IP1, DDX43, ARL8B, CGN, SNX6, AAAS, RASAL2, LARS1, VTA1, DMAC2, PRR12, SMC4, SEPTIN9, ENOPH1, ATP6V1H, SEC63, ENY2, NUDT5, RCOR3, MRPL17, STOML2, GAB2, RTN4, DIAPH3, AMACR, RAB20, STAU2, SPRR3, SPATS2L, ANGPTL2, APPL1, CHCHD3, PA2G4, SLC25A13, ARMCX3, FASTKD2, COA4, CDV3, DBNL, G3BP2, PFDN4, EHF, ACAD8, VPS29, PDP1, TFIP11, TUBA8, BAIAP2, EIF4ENIF1, ARFGAP3, USP24, MACF1, APOBEC3C, MYO5B, PPP6R1, RPRD1B, CZIB, FARSB, OLA1, CRNN, VAPA, TTF2, FBXL12, AVEN, PUF60, MRPL16, MBD2, IPO11, ABCF3, CAMSAP3, C19orf53, SLC25A10, RAI14, MYO10, EIF2B3, GPHN, INPP5E, EXOC7, CPSF3, SARS2, TREX1, BCCIP, STK26, SMARCAL1, RRBP1, ZNHIT2, EIF3K, SATB2, RCC2, CNOT7, IARS2, STK39, MYO6, FAM120A, MRTO4, MYOF, DIP2B, TRMT6, TMOD2, ATXN10, DHCR7, MTPAP, DIMT1, PROCR, OGFR, SLAIN2, NAGK, MYEF2, PDS5B, SAR1A, ACIN1, PEF1, ANKFY1, ZCCHC3, INIP, VPS51, CORO1C, AGO2, DNPEP, MCM8, JPT1, TOR4A, LAMTOR3, DDX28, TPX2, EPS15L1, TUBGCP4, LNPEP, XPO7, HMG20A, GTF3C4, TM9SF3, FAF1, EXOSC4, EMC3, SLX9, SACM1L, ABCF2

Column: jcav15p5118s1.pdf-15-DMTF1
Genes (147): PALM2AKAP2, RUVBL1, COG6, SQOR, CD2AP, DERA, ATP6V1D, ATP6V0A2, F11R, NCOR2, CSNK1G3, DIS3, TAF6L, EIF3L, MAP3K2, MRPS7, DYNC1LI1, KLF12, ROBO1, NOSIP, AAR2, MORC2, MRPS23, MTCL1, TELO2, MED16, RPL36, SEC23IP, RTRAF, FHOD1, AK6, UCHL5, HYOU1, MRFAP1, LAMTOR2, MTO1, MAGED1, TMED7, POLR3K, SH3GLB1, CLIC4, ARFGEF1, GMPPB, DOP1B, FOXA2, R3HCC1, PKP3, SRPRB, NEU2, PPIL1, CNPY2, NPTN, AUP1, ACOT9, PPME1, LUC7L2, TRPV2, LOXL2, NFS1, SF3B6, FAM32A, SNX5, SLC4A7, SAMM50, EPB41L3, CFL2, EXOC6B, DAAM1, MARF1, FLVCR1, RTCB, COPG1, NOP16, DDX49, AMMECR1, CARHSP1, SAMHD1, THRAP3, NINL, PIN4, MRPS16, SNX9, TBL2, IGF2BP2, STARD13, STK38L, SLC5A6, BZW2, CEPT1, EFR3B, IRS2, NUDC, CIAO2B, SNX8, GTF3C5, TDRKH, AP3M1, TLN1, GSTK1, MTCH2, POLDIP2, TCAF1, PLAA, ARFGEF2, ZNF281, YTHDF2, DRG1, AFG3L2, OAS3, SUPT16H, MRPL11, MYO5A, FARSA, TIMM13, CDC42BPB, PRRC2C, SALL2, VDAC3, NCOA3, KLF13, FARP1, STK24, NCKAP1, PTRH2, AK5, CAPN6, WBP11, GIT1, PUS1, TNPO3, STRAP, ALG5, GTF3C3, NOP58, FBXO7, RAP2C, WASF2, MYH15, CCDC61, KDM2A, FIS1, PSAT1, TMX2, RUVBL2, SLC12A7, SUGT1, NUB1
